Paper: PMC11985346
Source: Rummagene, which extracts columns of genes from supplementary tables. Genes are given as human symbols even where the study used another organism, and not in the table's order.

Column: 41588_2025_2135_MOESM3_ESM.xlsx-Table_S11-Table_S9_Number_of_significant_SNPs_of_Super_classes
Genes (8): C9, C7, C4A, C6, C3, C5, C2, C12orf57
